Gene lists read by software from the paper's tables and supplementary files (Rummagene). Names were converted to human gene symbols, whatever the organism studied; row order is not kept.

Genes (46): RPS9, RPL27A, MTOR, LGALS3, EIF4E, RPS3A, HNRNPL, ETFB, MDH2, EIF6, XRCC5, MAPK3, PCBP1, RPL3, EIF2S1, MAP4K4, EIF5, HADHB, PIGR, EIF2AK3, CBR1, ALB, ARPC4, TUFM, MAPK1, RPS2, ILF3, PHB2, SEPTIN2, CCT3, HK1, PDIA6, ARHGAP1, HSP90AB1, PIK3CB, ILF2, CPNE1, EIF3E, ATF4, AKT2, HSPB1, HSPA5, GFUS, PHB1, EIF4A1, RPS6KB1
Column: pr4c00576_si_001.xlsx-method_1-Dynamic_MRM; pr4c00576_si_003.xlsx-Exp_1_Range-Gene_name

Paper: PMC11812018
